Paper: PMC12289921 (part 1 of 13)
Source: Rummagene, which extracts columns of genes from supplementary tables. Genes are given as human symbols even where the study used another organism, and not in the table's order.

Column: 41467_2025_62099_MOESM3_ESM.xlsx-MOLT4_-_Pom-Gene_Symbol
Genes (476): MATR3 HSD17B4 DYNC1H1 MAP4 RPN1 SRP68 P4HB RPS26 DNAJC9 LARP4 DNAJA2 CAPZA1 RPL23 DDX46 RPS10 PFKP EIF1 U2AF1 ZFP91 RUNX1 SF3B1 PHGDH RBBP4 RNPS1 KHDRBS1 ATP2A2 SRSF11 CNP GPI CBX5 IKZF2 PLRG1 RPS27 EIF3B STIP1 HNRNPC RAB11A DHX15 YWHAE HNRNPA0 SRSF7 SNW1 RPS4Y1 HSPD1 PSMA6 RPL18A TAF12 PPIL1 SARNP GTPBP4 CSNK1A1 KNOP1 RPS6 RPL30 EIF3I YWHAQ NUP93 RPLP0 ACAT2 RPS5 CFL1 KPNB1 DRG1 RTN4 RPS24 RPL27 H2AC25 SHMT2 API5 HSPA1B PPA1 PNN RPS3 CCT8 HNRNPF DUT RPL19 HNRNPA3 DDX39B PSIP1 CFAP20 LRPPRC EFTUD2 RPL8 TFIP11 RPL10 PPP1CA TUBB THRAP3 PARK7 HSPBP1 PHB1 VDAC3 NUDC XPO1 VDAC2 SYNCRIP PSME1 SMARCA5 SRSF2 TRIM28 HSP90AA1 RAN SRSF9 RPL26 HSPH1 RPL27A HNRNPH1 RPLP2 RCC1 ACIN1 RPS19 SPTAN1 SSB SMU1 ATP1A1 ELAVL1 RBMX CORO1A RPL18 SPIN1 CSE1L CCT2 SRP14 PPIB NPM1 WDR82 PPM1A POLDIP3 TOP2B MTHFD1 APEX1 RUVBL2 RPSA EEF1A1 RBM10 LUC7L2 RAB5C SNU13 KCTD5 RAB1B CHD4 PATZ1 SNRPB CBX3 NACA HCFC1 SSRP1 PTBP1 CCT6A IARS1 HNRNPUL1 VIM RBM15 ARHGDIB HSPA5 RRP1B RPS25 CCAR2 ATP5F1B NUP98 SLC3A2 VDAC1 SPTBN1 LYAR PSMB1 HNRNPL C1orf35 NOL6 FUBP1 RPL5 ABCF2 PAICS RBM14 FKBP4 SRP9 ACAT1 TUFM DDX1 NOC4L SET MFAP1 MSN FKBP3 HSPA9 NAP1L4 SLC25A3 PA2G4 TPI1 ZBED3 PPP1CB FASN RFC5 DDX41 XRCC6 MCM6 TAF4 MDH2 SNRPD2 HNRNPA1 TIMM50 NME1 ANP32A EEF2 MAGOHB H4C1 ANXA6 EEF1G EIF4A3 PDHB PRMT1 LDHA RFC3 ALDOA GRWD1 IMMT RPS11 ACLY EMG1 MYL12B RPL38 RPL24 TRA2B ATP5F1C LMNB1 MTA2 UHRF1 STK38 RTCB KARS1 COX4I1 RPL10A GLYR1 CAD RPS7 HSPA8 RPS18 PRKDC DDA1 DDX6 SEC13 WIZ NONO ACTL6A RPL13A RPS8 SF3B3 RPS9 RPL4 PHB2 YWHAZ RTRAF MAT2A CDK6 EZR PUF60 YBX1 SRP72 PGAM1 MCM4 CDK11B PRMT5 MCM3 SAP30BP RPL7A HNRNPD LARS1 ATAD3A HNRNPR TPM3 FLNA TMPO RPL28 UPF1 GAPDH SRRM1 RPS15A RPL14 SUPT16H RPS2 GZF1 RPL32 CSNK2A1 LGALS9 RPS16 BUB3 ATP5F1A PCBP2 HDAC1 PSMA7 ACTB DDX5 STMN1 AIFM1 MCM5 ATP5PO CTPS1 LBR MARS1 PTGES3 NASP HNRNPM CD3D ERH PGK1 CDC5L MACROH2A1 CHTOP SEC61A1 ENO1 XRCC5 NOP14 RPS14 HSP90B1 GTF2I STEEP1 ALDH18A1 PSMD2 DNAJA3 RPL17 EEF1D SNRNP200 NUCLEOLIN ILF3 NOP56 DKC1 MCM2 PRPF8 SNRPA1 SLC25A5 LMNB2 RPL7 RPL23A XRN2 NDUFS3 PBDC1 SPOUT1 NUMA1 RAB7A LCP1 MRPL16 FARSB RAE1 EIF4A1 PSPC1 RCC2 HNRNPK SRSF4 CANX ILF2 H1-5 RACK1 EIF2S1 DHX9 BAG2 KPNA2 SND1 IDH2 DARS1 NDUFA9 GSTP1 PCBP1 U2AF2 CRBN PARP1 MYH9 PRP4K CCT5 CLTC DDX21 ASS1 HNRNPU IKZF3 BCLAF1 DDX17 RPL11 STK38L PKM EIF4B SNRPA IKZF1 CCT4 HMGB2 SUB1 NAP1L1 HNRNPA2B1 GANAB RPS12 PRPF31 H1-3 PPM1B PPA2 CCT7 EIF3M ADAR TOP1 HSPE1 H1-10 RPL9 EDF1 RPL15 RUVBL1 HP1BP3 FBL HNRNPUL2 FDFT1 CAPRIN1 RPL37A DDX3X GART WDR77 RBM39 DDX18 RPL31 H2BC18 ANXA1 PRPS1 HSPA4 AHCY NUDT21 LDHB CCT3 RALY RPS20 PRDX6 RPS3A SRSF1 MKI67 YARS1 HCLS1 RPS21 CKAP5 PSMC3 PHKA2 ADA DDX47 TCP1 EIF2S3 PABPC1 ALYREF LRRC59 RPL13 DNAJA1 RPL6 RPL12 SRRM2 TXNDC12 EIF3G PCNA TUBA1B DDB1 RPL35 DYNC1LI1 RPS4X SFPQ REST TUBB4B PRPF19 PAK1IP1 SKP1 VCP HMGB1 CALR BCL11B PDAP1 HSP90AB1 MCM7 IPO8 KIF11 SAP18 SF3B2 RPS17 RAB14 NOP58 PFN1 RPL3

Column: 41467_2025_62099_MOESM3_ESM.xlsx-MOLT4-SB1-Gene_Symbol
Genes (482): TRA2B CTPS1 CKAP5 DRG1 SRSF1 RPS25 FBL NOL6 RTCB IARS1 PYCR2 EIF4A1 SLC25A5 IVNS1ABP HNRNPC CBX3 NAP1L1 GRWD1 TAB3 PPP1CA TOP2A CCAR2 PPIG CSNK1A1 EIF2S3 NMRAL1 HNRNPA2B1 VDAC1 NDUFS3 PCBP1 LBR HNRNPU TUBA1B ABCF2 PRKDC CANX PAICS PA2G4 DDX21 KPNA2 TRIM28 NPM1 EEF1D RPS11 TPI1 JUP PGAM1 ANXA1 LMNB2 SRP14 STK38 DNAJA2 DDX46 MCM4 RPS17 XRN2 IPO8 PPP1CB RPL9 RPL7A TAB1 GLYR1 NOP56 RPS12 HDAC1 UHRF1 SRP68 ENO1 YARS1 PSMA6 ARHGDIB RBBP4 EDF1 RPL10A PRP4K EIF4A3 EIF3G RPLP0 EIF4B DDX47 SRSF2 RPS5 SPOUT1 MARS1 MCM2 MAT2A RPS26 RPS4X NASP CRBN DDA1 RTN4 RPL12 XPOT HSPA9 PRPS1 HSD17B4 SNRPA SNRPD2 DHX15 RPL23A SPIN1 ECH1 CORO1A LDHA XRCC5 RPL17 RPS10 CFAP20 HCLS1 SNRNP70 SRRM2 KPNB1 ATAD3A RUVBL1 KHDRBS1 H1-3 RPS21 PIN4 MAP2K5 NDUFA9 YWHAE RPS9 POLDIP3 NACA CCT6A RAB1B ATP2A2 SLC3A2 CCT3 MDH2 FLNA RPL4 SNRPB RPN1 RPS4Y1 PCNA PRPF8 PHB2 NAP1L4 NUP98 C1orf35 PNN DNAJC9 ACAT2 CDK1 SF3B1 YWHAZ EEF1G RPL31 PABPC1 SRP72 NOC4L FUBP1 RPL7 HNRNPL RAE1 RPL18 SFPQ PPA1 FKBP3 PRPF19 GSTP1 RPL30 PRKAB1 MYBBP1A RPS7 RPL6 HNRNPM SKP1 SMARCA5 RPS24 ALDH18A1 RPL23 SRSF11 COPB1 EIF3I SPTAN1 IMMT PRMT1 EIF3E STEEP1 PRMT5 MAGOH CHD4 MFAP1 RUVBL2 RFC5 CNP CDK8 SLC25A3 NUCLEOLIN COX4I1 RTRAF ALDOA TUBB4B LRPPRC TAF4 HNRNPR HSPA5 THRAP3 PTBP1 EEF2 ACLY DKC1 RPS3A RPS19 LRRC59 CHCHD3 RBMX HSPA1B STIP1 SUPT16H RPL13 RUNX1 MCM3 BUB3 LCK SET EIF1 RPL10 DYNC1LI1 PSMB1 MTHFD1 CFL1 SPINDOC HSD17B12 RAN DDX17 BCL11B TCF7 SEC61A1 IDH2 DDX39B ATP1A1 HNRNPUL1 PHB1 HSP90AA1 CCT5 NOP58 ATP5PO EIF3F NUP93 CBX5 PPIB LUC7L2 HSPD1 RPL19 HP1BP3 RPL11 RPL3 ACTL6A HCFC1 KNOP1 EZR RPS27 DYNC1H1 RBM14 SDR39U1 ADAR CD3D ANXA6 STK38L TUFM PHKA2 AHCY SSB SHMT2 RPL5 PTGES3 EMG1 RPL37A H4C1 SNW1 SRC MSN YWHAQ RPL8 HNRNPH1 LDHB SAP30BP CCT2 GNAI2 TUBB MCM5 APEX1 LARS1 H1-10 DHX9 GAPDH CSE1L VDAC3 RALY DDX18 SNRNP200 HSP90B1 CSNK2A1 EIF3B RCC2 RPL35 NONO RPSA MRPL16 PRKAA1 TMPO DDX3X DDX1 KCTD5 PDS5B HNRNPA1 GTF2I XRCC6 H1-5 ANP32A WDR82 ILF3 CALR NUDC ACTB MKI67 MYL12B RPS3 SPTBN1 NME1 PKM HSPH1 CAD RAB7A SF3B2 HNRNPD TCP1 RPL13A HSP90AB1 RPL14 DNAJA1 SF3B3 CDC5L TAB2 KIF11 BAG2 PSME1 RBM10 SEC13 RPL32 H2BC18 RPL15 MAP3K7 SNRPA1 PDAP1 CHTOP HNRNPUL2 CDC73 API5 SUB1 MATR3 PUF60 RRP1B TFIP11 HSPBP1 PHF5A GANAB CDK11B HNRNPF RPS20 RAB11A SRP9 CDK5 FER XPO1 RACK1 SARNP HNRNPK RPS6 ATP5F1C UPF1 PSMD2 CCT8 TOP1 ACIN1 MYO1G ATP5F1B SND1 BCLAF1 RPL28 PSMA7 RPS15A PARP1 SRSF9 MCM6 KARS1 PPM1A CDK6 CCT7 TAF12 ITGA4 RPS2 VIM ZBED3 EFTUD2 DUT PRPF31 RCC1 PGK1 PSMC3 MAP4K1 NUMA1 VAT1 SMU1 TIMM50 DDX5 EEF1A1 RFC3 ERH PLRG1 SRSF7 PFKP PPM1B ILF2 RAVER1 U2AF2 HNRNPA0 ACAT1 HMGB1 PHGDH CCT4 EIF3M DDX41 LGALS9 PFN1 DDOST H2AC25 RPL27 LYAR VCP AIFM1 MYH9 HNRNPA3 RBM39 WDR77 NUDT21 MACROH2A1 ADA RPS14 IRAK1 FASN RPS18 PPA2 SAP18 GTPBP4 SYNCRIP TXNDC12 EIF2S1 ATP5F1A HSPA4 SNU13 SRPK1 RPL26 YBX1 VDAC2 MCM7 RPS8 PAK1IP1 HMGB2 RPL27A UNC119 SLAIN2 LCP1 GCN1 DDB1 LMNB1 HSPA8 RPL18A MTA2 CLTC RPS16 FDFT1 ALYREF PRDX6 ULK3 FARSB RPL24 LARP4

Column: 41467_2025_62099_MOESM3_ESM.xlsx-Kelly-Pom-Gene_Symbol
Genes (195): RBM10 RPS5 RPL13 RPL9 RPL31 SRRM1 SRSF7 FABP5 TUBB4B EEF1A2 ATAD3A DKC1 U2AF2 TUFM LMNB1 JUP LUC7L2 RPS11 HNRNPD SEC61A1 SLC25A3 RPL28 LMNB2 NOP56 CHTOP ENY2 HSPA9 RAE1 RPL10 RPL18 H1-0 SRSF2 ACTB TCP1 KNOP1 CSNK1A1 RPL26 ACIN1 ATP5F1A WDR82 RPL7A LRRC59 HSP90AB1 SET MFAP1 ATP1A1 RPS25 WIZ STMN1 RPS16 SNRPA DNAJA1 RPS9 HSPA1B HRNR RTCB GPATCH4 CCT6A RPS24 POLDIP3 RPS13 HNRNPC SLC25A5 PCBP1 DDX5 RBM39 RPS17 DHX15 H2BC21 SAP18 CCT8 HNRNPK SNRPD2 RPS6 H4C1 TMPO TXNDC12 TUBA1B RPS8 HNRNPR HSPE1 TRA2B DDA1 LUC7L RPS7 DNAJC9 CRBN HSPH1 SUB1 RPL11 ERH RPS2 PHB2 RPL17 DDX17 SRRM2 RPS27 PKM RPL23A LARP4 HSPA5 PRMT5 CCT3 RBM14 RPS15A RPL32 EEF2 RPS14 HSPD1 RPL24 TUBB3 ENO1 PATZ1 ALDOA NPM1 RBMX CFAP20 NONO H1-10 SRP14 GAPDH DDX46 ARGLU1 H1-5 ILF3 PPIB DSP KIF11 ATP5F1B LMNA ZNF219 YBX1 MDK HSPA4 KPRP NUDT21 SALL4 HMGB1 FBL H1-3 PRP4K ATP2A2 HNRNPA1 RPL38 RPL27A RPS26 PUF60 SNRPF NOP58 PRPF31 HNRNPU HSPA8 HNRNPA2B1 THRAP3 WDR77 SAP30BP BCLAF1 RPS12 RTRAF EIF4B ALYREF RPL37A RPL22 DSC1 SF3B3 KCTD5 SFPQ RPS3A RPS18 RPS4X DDB1 TUBB SRP9 SNRPD3 STK38 RPS10 RPL27 SNU13 SNRPB YWHAG RPS3 ASS1 RPS19BP1 RPL23 PRMT1 CCT5 RPS23 PRPS1 SF3B1 SRSF1 RPS19 PPIG NUCLEOLIN EDF1 H2AZ2

Column: 41467_2025_62099_MOESM3_ESM.xlsx-Kelly-SB1-Gene_Symbol
Genes (189): SEC61A1 EDF1 DDX5 COXFA4 YWHAG TAB2 EEF1A1 CCT8 SAP30BP GPATCH4 SF3B1 DDB1 RPL9 ENY2 RPL8 DSC1 RPS27 NUDT21 RPL24 PUF60 RPS14 RPS16 RPS2 RPL23 H2AZ2 DDA1 HSPH1 TUFM HNRNPK ALDOA DHX15 RPS13 RPS18 LARP4 GAPDH PHB2 SRP9 RTRAF PRPS1 RPS10 TUBB4B RPL38 WDR82 RPL10 SET CYCS RPL27 RPS9 ILF3 TUBB2B ATAD3A HSPA9 RBM10 RPS8 RPS23 RPS12 ATP2A2 SRSF1 RBM39 KNOP1 TUBB3 ERH HSPA8 RPS3A RPS26 SAP18 SRC KIF11 H1-5 HNRNPR SNRPD2 H4C1 PHB1 ATP5F1A SNRPA SF3B3 PPIG RPS17 SRP14 SRSF7 SLC25A13 RPL32 SFPQ POLDIP3 RAE1 FABP5 NOP58 H1-10 BCLAF1 RPS25 RPL35 SLC25A5 STK38 ALYREF RTCB SNRPB RPL37A HSPA5 PRPH ACIN1 LMNB2 RPS6 DNAJA1 RPS19 ACTB RBMX LMNA CLTC SRRM2 RPS4X LUC7L2 IRAK1 DDX46 PRPF31 U2AF2 RPL22 NONO PPIB RPS24 PPP1CB RPL13 RPL18 RPS15A HSPA4 PCBP1 RPL7A HMGB1 RPL27A CCT3 ATP1A1 RPS7 RPS11 TUBA1B ATP5F1B SNRPF PPA1 PRMT1 DSP EIF4B HSPA1B TXNDC12 RPL11 DNAJC9 LMNB1 HNRNPA2B1 NUCLEOLIN RPL23A LYN NPM1 RPL26 H2BC21 CFAP20 HSP90AB1 WDR77 TUBB RPL31 SRSF2 RPS5 CRBN DDX17 RPS19BP1 RBM14 RAN PRP4K HRNR H1-3 SNU13 MDK RPS3 JUP SRRM1 FBL NOP56 ARGLU1 MAP3K7 RPL28 THRAP3 TAB1 HNRNPU H1-0 RPS20 LRRC59 RPL17 LUC7L DSG1 SNRPD3 KPRP SLC25A3 PRMT5

Column: 41467_2025_62099_MOESM4_ESM.xlsx-ALV-03-112-01-Gene_Symbol
Genes (1117): SIVA1 CBX3 RPS4X GRB2 HNRNPK GSTP1 TUBB TFRC EIF4E RRP9 ECH1 SET EIF4B RAB35 DYNLL2 KNOP1 SMARCA5 SUCLG1 SNRPA1 TPR HNRNPDL CDKN2AIP NUP37 SFPQ RPRD1B DDX47 NAA50 PPM1B NDUFA10 SLC25A3 CRBN YWHAE AARS1 EIF2B1 HNRNPH1 MRPS18B FKBP4 DPYSL2 PDIA3 PSMA7 CAP1 EPRS1 ADAR PSMD1 RPS6 BAG2 WDR18 CAPZA2 SHMT2 APEX1 SNRPD3 RPS3 PRPF6 XPO1 ENSA SCCPDH KRR1 ABCF1 TKT NDUFAF2 RANBP1 SRM ECHDC1 LRRFIP1 TOP1 GGCT H2BC4 DNAJA1 COX6C PSMB1 CNBP DHX15 LARP4 MDH2 MKI67 TPM3 H4C1 PSMA6 STIP1 SLC25A4 TBCA RPL10 DDX50 HSPA6 DDA1 MCM6 RPF2 NDUFS3 HSPA1L TBL1XR1 CCT3 RFC3 PUF60 PCBP1 MSH6 DNAJB6 CSTF2T IPO5 PFDN6 PDS5A MEAF6 VIM CHAF1B ELOB PSME2 SAP18 PPAT WDR74 FARSA RPL36 PSMD3 UBXN1 ACYP1 MAPK1 EIF4A2 PPP1CB PHB1 UBA2 RBM3 CTBP1 GFPT1 RPL23A HMGCS1 GARS1 NUDC SEPTIN9 EIF3H TSLIG2 AGPS IKZF2 PSME1 DNAJC2 PSMD8 ERGIC1 TRMT112 RPS24 LSM6 RPS20 TUBA1A RPL32 PSMC2 RPS10 DDX6 TUBB2A PFDN2 EML4 RFC5 HMGN5 RPL14 API5 RPL35A TUBA1C SLX9 TIMM44 WDR48 ZC3HAV1 CCAR2 MATR3 HDAC1 NUDT21 MRPL58 AHSA1 U2AF1 DHX9 NUDT5 MRPS10 CASP14 FBLL1 CDC73 RCC1 NUP153 CCDC124 DNAJA2 NSUN2 TXNRD1 RALY EFTUD2 NUCLEOLIN COPB1 EIF4A3 MAPRE1 HAT1 SND1 JUP ARPC4 VPS35 SNRPD2 CSTA PDHA1 CCT4 SARS1 EEF1D COPE CORO1A PITPNB G3BP1 RBM34 RPL30 AASDHPPT ARF3 RFC2 RBM8A CCT8 STK39 HSPA1A LAP3 PABPN1 DEK VCP RPS29 POLD3 PPIH RBMX RPL21 UMPS EIF3E TARS1 PDHB LCP1 PYM1 CCT6A FUBP1 RPL28 NMT1 DDX5 PSMD11 CDC42 DDB1 BCLAF1 RPL31 WIPF1 SMC1A TCP1 FDFT1 LENG1 EIF2S1 VAT1 HNRNPUL1 SF3B6 AIFM1 RPL12 PDIA4 EIF3CL PRRC2C PSMC4 RPL7A FDPS CHLSN SRP14 RRP1B DRG1 DCTPP1 LDHA RPL6 COPS3 RTCB HSD17B4 TALDO1 MBD3 HNRNPA3 MCRIP1 PPP1R10 SART3 SKIC8 PRDX6 PPIL1 CALR PRPSAP2 RPSA SNRNP70 ZC3H15 PPT1 RAVER1 PGAM5 RPL23 CLTA DNAJC8 STMN1 GSPT1 MARS1 GSK3B NDUFV3 ATP5PO METAP1 PA2G4 VAV1 SNRPB HPRT1 COX5B PPP1CA LMNB2 RPL15 PPM1G COPG1 SMC4 MSH2 MORF4L1 CBX1 HADH PGAM1 TIPRL ANXA7 MRPL14 HNRNPUL2 USP7 CAD NUP155 NOLC1 RPS26 DENR RBM26 HTATSF1 CBX5 EIF5 FLNB SRP72 COXFA4 GTF2B EWSR1 FAM120A RANGAP1 ADA RACK1 LGALS9 PRDX2 CSDE1 NAMPT PSMC1 LRRC59 GOT2 ANP32B EVL STOML2 EIF4G1 KPNA2 MCTS1 EEF1G COX4I1 FABP5 EIF5B PGK1 PPA1 POLDIP3 USP5 EIF4H CLTB GPI H1-10 DECR1 GMPS PFKP TAF15 RPS8 EXOSC1 MCM2 PCNP RPS14 SEC13 RPS2 G3BP2 RBM39 PIN4 EEF2 ZRANB2 TSLIG3B PWP1 SRSF6 ALYREF DNMT1 EMG1 TUBB1 RPS4Y2 RPL34 CLPX GNB1L ACTR2 ATP5F1B MAGOH CALU PFKL CAPRIN1 XRCC5 RTRAF RARS1 PRPF19 PAICS PTBP1 SRRT DLD DAZAP1 MDH1 ZNF22 MRPL37 IKZF1 NPM3 RPL27A NOP10 EIF3J RSL1D1 NHERF1 CTSD DDX39A YWHAB MAP4 LSM4 PHGDH DDX3X RPL18 DNAJC7 IARS1 EXOSC4 ACLY SLC25A6 SELENOH ANXA6 GDI2 CSNK2B LRPPRC SNRPD1 CANX PFN1 NOP56 MTDH RPL26 LRRFIP2 SH2D1A SF3B3 GART MRPL43 ALDH18A1 GAR1 UBAP2L FMC1 EIF3G TRIR CRKL CUTC SLC25A5 DDX21 DBNL IDH3B SNU13 DNTT PSMA4 GMPPB CHMP4B MED20 PFDN5 YBX1 SETSIP UPF1 CCT2 ETF1 EIF2A RUVBL2 PSMB9 HSP90AB1 CHD4 PCBP2 EIF2S3 PPIB RO60 RPS21 PRPF8 DYNC1H1 HSPD1 GSTO1 NSMCE3 PLEKHA2 ARF4 HNRNPA1L2 HYOU1 JPT1 UHRF1 PARK7 EIF4A1 RPL4 ACSL3 RPS18 SEC23B HADHB NTPCR RPL24 PRMT1 DYNC1I2 GNB2 PSMD4 NDUFS1 MRTO4 SRP54 CDC45 SNW1 IDH2 RUNX1 DCAF7 AAMP PKM SRRM2 PSMD12 OLA1 SLTM RAN MYL4 CSTF2 PHB2 HNRNPD ACTR1A PGD PRMT5 NHP2 BUD31 PPP6C HCLS1 PDLIM5 PAFAH1B1 DDX1 RCN1 EDF1 RPL5 YWHAZ HSPH1 HNRNPR LRRC47 SNRNP200 ZNF207 DSC1 SART1 AKR1B1 RPS13 TPM4 EXOSC6 RBMXL2 XRN2 IMPA1 SRP68 SUB1 AK2 FRG1 PELO RPS5 CDK5 FASN SMU1 TUBGCP2 HK2 SPTAN1 EZR DDX41 RBM17 HSPA5 TUFM CARHSP1 RTF2 PCMT1 HSDL2 HNRNPA0 CSE1L YWHAQ DHX33 CWC15 NOP2 RHOA SEH1L FMNL1 LLPH RPL19 COPB2 SKP1 PAM16 SLC3A2 ME2 RPS15 TBCB RDX RPL35 MRPL11 HNRNPCL3 EIF1B BYSL RAB8B POTEJ TPD52L2 RPL3L H3-7 MBNL1 DDX39B PSMA2 RPP30 NOP58 TRA2A ENO1 SEPTIN7 ADH5 G6PD RPS11 TCF7 SSRP1 NOP14 STAU1 MSI2 PPP2R1A DDX46 MYH9 ANXA1 SYNJ2 NDUFA9 DHCR24 TRIM25 EXOSC10 C8orf33 NARS1 MAX EIF2S2 FKBP3 SF1 RNF2 NDUFA7 MCM7 TRIP13 TLN1 MYL12A SNRPB2 FBL ATP5F1C TMOD3 RPS4Y1 PSMC3 DDX18 PLRG1 HARS2 RPS28 MRPS28 SRSF3 CLPB CPNE1 MANF TRA2B MYO1G HMGB2 CRIPT DCTN2 DIMT1 PSMD2 SUPT16H MTHFD2 CNP RAB11A SEPTIN6 EIF3D RNH1 NUP93 SNRNP40 TUBA3C DDX24 RPL8 RAB2A HNRNPU SYNCRIP ZFR BANF1 PDAP1 GLO1 CTPS1 ASF1A DARS1 CFAP20 TMPO NAT10 TOMM34 CTNNBL1 ACTR3 KHDRBS1 YWHAG SAE1 ESD GNAI3 EEF1A2 RPL3 MTHFD1 IGBP1 EXOSC2 PABPC1 USP39 KHSRP ABCE1 PSMB2 ADSL SF3A2 NLE1 SRPRB MCM3 HNRNPC LIG3 ATP5F1A HMGB3 CCT7 TRIM28 TPI1 MAT2A NAP1L1 YARS1 HNRNPL PRKCSH RPLP0 SH3BGRL DOCK2 LBR PNO1 CS ATXN2L FEN1 ACTL6A SEPTIN2 NOL7 EIF3B NASP TRAPPC3 CAPZB NUP98 PNN VBP1 CAPZA1 CCT5 EEF1E1 VPS4A ENY2 EBNA1BP2 PBDC1 HSPA9 EIF4G2 GPS1 TRMT10C RPL10A EEF1B2 NDUFS6 HSD17B10 SSBP1 ARPC3 CTBP2 ILF2 NSF RCN2 PRPF4 SMC3 U2AF2 PTMA WBP11 DERPC POLR2C RBM10 GANAB YLPM1 TPX2 GRAP2 RPN1 PSMC5 YBX3 PSMG1 MRPS23 ELAVL1 IGF2BP3 GLYR1 XPO5 CFL1 DCXR IDH3A RRS1 TCOF1 XRCC6 MPHOSPH6 MYH10 HNRNPA1 NRAS KPNB1 RBBP7 CACYBP RPL13 SERF2 THYN1 ARPP19 DDX52 EIF6 VARS1 CIRBP GNAI2 RPS16 TFAM CHCHD3 LARS1 RPLP2 RRM1 SMARCA4 UCK2 PDIA6 NPM1 CDK6 DNAJB11 GTF2I HNRNPAB PSMA3 AIP SDHA FAM32A NIPSNAP1 CCDC86 ATIC LMNB1 NOP16 EIF4E2 SARNP RPL9 GAPDH SLIRP POTEE MRPS7 RCC2 VDAC1 COPG2 HDAC2 CC2D1A RPL27 CSTB CPSF3 ZAP70 CHTOP POLR2B MTA2 PHF5A MYL6B KDM1A PRPS2 EIF5A RBBP4 PDCD2 WDR5 NUBP2 HP1BP3 FLNA NUP50 TUBG1 CBFB MSN GLRX DSP RPL18A HNRNPH3 LSM8 FUS PCLAF CD2AP APOL2 PARP1 PSMD7 HELLS MAD2L1 RPA1 ANP32A PPP2CB RPS25 RPS15A PDS5B RPL36A PSME3 PSPC1 SSB HSP90AA1 NONO ARGLU1 MTHFD1L RB1 EXOSC7 RPL17 DNAJC10 CNDP2 PNP STEEP1 RPL38 LYAR PRDX3 MCMBP THRAP3 RBM4 CD3D PRPS1 CALM2 MRPL16 DDX23 DSG1 IPO7 PSMB6 NDUFA6 TMX1 COPA MCM4 GRWD1 TCERG1 MRGBP RPS27L CAT POLR2E PRDX4 PEBP1 THEMIS WDR1 C1QBP SRSF1 POLR2H GFM1 ARHGDIA WAS BUB3 TUBB4A RAC2 SRP9 SMARCE1 RPL7 HADHA RPA3 EED CPSF7 ZNF346 RBM28 RAD23B PSMA1 ACOT7 HNRNPF RPS23 MCM5 PABPC4 ACAD9 SPTBN1 DDX17 LASP1 NUMA1 FYB1 PRPF3 HCFC1 BCAT1 RPL11 ACIN1 PHF6 SF3B4 CDC5L ARPC2 EXOSC8 NACA RBM14 NDUFAF3 DKC1 GSS PSMD9 SMC2 KIF2A DNAJB1 HRNR ARHGEF2 SF3A1 CNOT9 MORF4L2 RPS12 H2AZ2 VRK1 RPIA QARS1 CDK1 PFKM FKBP5 ERH GATAD2A FARSB NCOA5 LSM14A H1-5 RTF1 SRSF7 STRAP SNRPA ACTG1 C11orf98 RNPS1 NUFIP2 HDGF ABCF2 PRKDC MZB1 RAB7A SRPK1 F5 TCEA1 NXF1 RBM15 LCK KARS1 MYH14 ATAD3A VTA1 SDHB PPP2R2A H2AX GSR CPSF1 ARHGDIB MYL6 RPL37A THOC3 DNAJC9 WDR77 SMARCC2 HNRNPA2B1 METAP2 DUT SMNDC1 UBA1 TIMM50 SF3B5 ACSL4 POLD1 IKZF3 TRIM21 RPL13A TXNL1 ARPC5 WDR82 BZW1 ERP44 HSP90B1 STRBP ARHGAP15 MACROH2A1 N4BP2 AHCY RFC4 PSMA5 DLST RPS7 AP2M1 FUBP3 CAPN1 HSPA8 MRPS12 DNAJA3 ILF3 PSMC6 EIF3I RPS17 LARP1 COPS4 NIFK IK IQGAP1 SUCLA2 NRDC ST13 MAP7D3 HNRNPM GID8 PSIP1 P4HB HSPBP1 HSPA4 RPS3A SF3B1 CLTC PRRC2A GALK1 NAPA MRPS26 TARDBP CGGBP1 LANCL1 RPS19 ARPC1B NUB1 YTHDF2 GLUD2 HSPE1 IMPDH2 H1-3 DBN1 PINX1 PBK PCNA ALDOA IFI16 TXLNA ANXA5 MYB AP1B1 SF3B2 ARCN1 WTAP CSNK2A3 CAND1 NAP1L4 RRM2 RUVBL1 ITGA4 ATP5PD RAP1GDS1 NUSAP1 PSMD6 NME1 HSPA14 LDHB RPS9 NDUFV1 PRPH SERBP1 STAT3 SRSF9 MTREX CPSF6 AFG2A SLBP RBM22 EIF1AY RAE1

Column: 41467_2025_62099_MOESM4_ESM.xlsx-ALV-03-116-01-Gene_Symbol
Genes (1234): ABCF2 EIF3G RPL23A HSPA4 ZC3HAV1 ANXA5 CLTA KDM1A GOT2 LCK RB1 RPS28 MRTO4 KIF2A SEC61B PSMC3 SND1 STIP1 NDUFV2 HNRNPD TPM3 EXOSC2 CHAF1B EFTUD2 RNPS1 AARS1 HSPA1A MAP4 HNRNPUL2 TRIM25 MRPS12 WAS RPS19 METAP1 CSNK2B RPL14 PAFAH1B1 RAB35 TUBA1A MZB1 GPI POLDIP3 EZR KNOP1 SMC1A FABP5 YWHAQ WTAP LIMA1 BUD31 RHOA BTF3 MRPS23 CPNE1 NUDT21 PRMT1 UBA1 RPL27 DDX24 TBCA CAPZA2 STAT3 HDAC2 PPT1 FUBP3 CCT2 RALY CSE1L TNPO1 RPA3 SUGP1 DOCK2 MYH10 GMPPA RCN2 RPS27L HNRNPA1 PFDN5 DNTT RPL19 SNRNP40 SARNP CSTA TPR KHDRBS1 ANXA6 CASP14 HNRNPA1L2 VAPA LANCL1 NDUFA6 HMGA1 EPRS1 LLPH ARPC1B RPL4 CTSD SNW1 PSMC2 RBM3 HADHB BOLA2 EIF3D HNRNPCL3 PFN1 PFKP IQGAP1 TUBB4A RPLP0 DBN1 CCT5 RBM28 FIP1L1 CLPB FH EIF4A1 MARK2 TRA2B SPTBN1 ANP32A RPL17 AFG2A TUBG1 LPXN PDLIM5 RBM22 YARS1 MRPL18 EIF4A2 DDX3X CDC5L CYCS KRR1 RCN1 H3-7 PRRC2A POLR2E NXF1 CHD4 RBIS STAU1 WDR77 SLC25A3 DDX23 SDHB RFC3 HK2 RPS13 RBM17 PLRG1 METAP2 EIF3F EIF3J FBLL1 NTPCR CORO1C RPS11 ACTG1 HSPA8 STRBP PHB1 TUBGCP2 DEK DENR AHCY RAB11A MRPL14 IDH2 PITPNB MRPS10 IK GRWD1 SMNDC1 AGPS RTF1 UCK2 ARGLU1 TFRC TIMM50 SKIC8 MRGBP DKC1 EIF5B CUTC EFHD2 PFKM WDR82 SMARCE1 PSMB1 DYNC1I2 MCM6 EXOSC4 TCP1 HMGB2 TERF2IP HNRNPAB PSMA6 SSBP1 MTHFD1L CBX5 SF3B3 MSN TPX2 EEF1E1 SH2D1A EEF1A2 LSM6 VASP TRIR EIF3CL POTEJ TCOF1 PDCL3 KIF22 SPOUT1 NDUFS3 HMGB1 TOP2A PSMG1 DDX50 SLX9 MYO1G ECH1 FLNB ERH ATXN10 PHGDH DDX17 TCERG1 ARF3 XRCC6 ELOB ZAP70 EIF2B1 MSI2 CLTB RPS16 VBP1 TSLIG3A GTF2I ACSL3 MARS1 STOML2 JPT1 CPSF3 EXOSC9 BSG RRP1B ARHGDIB DARS1 TPI1 ATXN2L DDX18 EEF1D RNMT APEX1 FKBP3 MAT2A SYNJ2 RPS15 RBBP4 PLEKHA2 SNRPD3 DDX19B NDUFS4 VDAC3 DNAJA1 ATP5F1A GAR1 SIVA1 ARF5 LARS1 RUVBL2 PFAS C9orf78 VPS26A NUB1 TRIM28 ZNF22 CALM2 LAP3 DHX15 VCP MSH6 HSPH1 RPF2 RPL38 POLR1G HNRNPUL1 P4HB NUP93 SRPRB RRM1 PNP SRM GLO1 DLD PRKCSH BAG2 NPEPPS CACYBP CSTF2 DNMT1 CPSF1 RPS17 H1-10 GLIPR2 MRPL37 PCLAF ADSS2 IKZF2 RPS4Y2 YBX3 RAC2 AHSA1 PRDX2 PSMA4 SERF2 RBMX DYNLL2 DECR1 EIF3H EIF2S3 CCDC86 DDX52 HSD17B4 PSMA7 DNAJB6 SEPTIN1 FARSB HMGB3 ECHDC1 SHMT2 AK2 COPS5 CWF19L1 ANAPC10 PSMA1 CPSF6 NUBP2 GNL3 PSME3 PYCR1 H2BC4 UGDH FMNL1 ELAVL1 ATP5PD MRPS7 EXOSC1 PSMA5 DDX42 NDUFS6 NOL7 CCDC124 DDX21 ARHGEF2 RPS20 DYNC1H1 NSF COX5B PRDX3 HCFC1 RPS12 ALDOA UBXN1 RAP1B GDI2 BUB3 NAP1L4 MAGOH PPP1CA SRP72 FDFT1 LRRC59 RBM34 XPO5 USP39 CLPX THRAP3 MRPL1 PPIB EIF3B WDR48 EED GFM1 RCC1 SF3A1 SUB1 PAAF1 RPL7 NSMCE3 RBM10 H1-3 YWHAB CLTC CSTF1 CAT AKR1B1 PSMC4 PCMT1 SEPTIN2 SF1 NAA50 PRPH RPSA RPS7 N4BP2 MATR3 UGGT1 DNAJC10 PKM NRDC ACAA1 IFI16 SMC2 DDX39B RANGAP1 CCAR2 KPNA2 TRIP13 ILF3 PRMT5 DBNL MYL12A NPM1 GRSF1 MORF4L2 NASP SPIN1 SLC3A2 TPM4 RFC5 SRSF9 RRM2 RBMXL2 ATIC SRPK1 RBM4 RDX RPS9 HAT1 NOP16 PCBP1 SERBP1 SNRPB2 STEEP1 TARS1 CWC15 RUNX1 RAB7A HINT1 CAPN1 EXOSC6 MED20 RPL24 IMPDH2 PRDX6 TXNL1 MDH1 MDH2 FARSA DHX30 IKZF1 PPIAL4C EIF4B NUFIP2 COPE UFD1 RBM14 TIMM44 NOP14 HSPA5 HSPA9 SRSF5 PINX1 TPD52L2 MYL6 NHP2 POLR2H TUFM UBAP2L DERPC SEPTIN7 EIF2A CNP KARS1 DHX33 EIF1B CFAP20 ACTR2 ACOT7 PPP2CB RPL23 SLIRP ETF1 POLD3 YTHDF2 MACROH2A1 EIF4E2 FMC1 SF3A2 HRNR LSM14A CD3D CORO1A COPB1 DDX47 SEC22B EIF3A PRPF3 CDV3 HNRNPH1 MRPS15 DNAJB11 STK39 LASP1 PSMB2 GART PPIL4 WBP11 AIFM1 VIM PBDC1 KHSRP PSMD6 RPL13A GSPT1 PTMA VAV1 HNRNPL THYN1 PDIA3 GPS1 CDK6 FAM120A PGD SLC25A6 MTA2 RPL27A TRMT10C RNF2 LRRFIP1 CHLSN CDKN2AIP CFL1 PSMD3 HDGF ALDOC MAX GNB1L GMPPB PABPC4 RPL10A MYO1B NUP37 MTHFD1 PNO1 COPS4 CLIC1 PDAP1 CAPG PRPF19 XPO1 CDK1 SRP68 CBX3 NDUFAF2 UMPS TMX1 ADSL PSMB8 RBM39 SRSF7 SRRM2 EIF2AK2 VDAC1 COPA PSMD4 RBBP7 SAFB SNRPB EIF3E RPS14 VARS1 PTBP1 SRP54 COPG2 PPIH TTC4 F5 SEC13 ERAP1 CNBP ADH5 RUVBL1 PSMD9 CALU COX4I1 ARPC2 HNRNPR HNRNPU QARS1 PSIP1 FUS PRPF8 TUBB LSM8 MCMBP CC2D1A SDHA CDK5 THEMIS ABHD10 PA2G4 HNRNPA0 PARP1 DDX6 NAMPT RAN NHERF1 EXOSC10 SNRNP200 FBL JUP ACTL6A RPN1 RPL5 RFC2 SRSF1 RPS23 MTHFD2 NDUFA10 MCM2 PSMC5 ACTR1A SRSF3 PBK EDF1 RPS3 PDHA1 DCTPP1 EIF4A3 GNAI3 RPS6 BANF1 HSPE1 EIF5A ARHGDIA LGALS9 EIF3I STMN1 FYB1 STAT5B COPG1 MYBBP1A MSH2 PRPS2 DCXR GRB2 DLST MCTS1 ARPC5 MESD DDX5 API5 CRIPT COPB2 ARPP19 SCCPDH SRRT RPRD1B SUCLG1 G3BP1 FUBP1 RPL31 PEBP1 CAPZA1 CTNNBL1 ACLY XRCC5 PSMD7 BCAP31 LDHB PHF5A ATAD3A GSTP1 SNRPA SMU1 H1-5 THOC3 TRIM21 PELO RRP9 FLNA DIMT1 MAT2B RPA1 PRPS1 NUP153 EIF1AY DDX41 EIF4E ENY2 CEP41 DHX9 CTBP2 PPIL1 NMT1 NOLC1 RPL15 PFKL SNRPD2 CAP1 SRP14 DDA1 LCP1 SEH1L CDK2 SNU13 SF3B6 ENO1 RPL28 USP7 DSP LARP4 PDIA6 CSNK2A3 PGK1 RNASEH2C STRAP GALK1 EPB41L2 SRSF6 PDHB IMPA1 RPS26 FKBP5 CDC45 MRPS28 RPS24 G3BP2 MTREX DHPS TOP1 RPL36A U2AF2 TSLIG3B WDR18 TBCB HSPD1 SMC4 HTATSF1 MORF4L1 USP5 POLD1 CAD RPL9 HNRNPH3 PFDN6 HDAC1 PARK7 IGF2BP3 HSP90AB1 ZC3HAV1L EEF1G CAPRIN1 DNAJA3 GFPT1 YWHAG LYAR LRRC47 PDCD5 FAM162A CD2AP PSMD11 LSM4 ARCN1 NSFL1C PFDN2 PCNP RPS8 ADAR PGAM1 DSG1 SLC25A5 UPF1 RAE1 ARPC4 RAVER1 RAB2A EIF2S2 RARS1 MRPL11 RPL35A ATP5F1B PSME1 RPAP3 MRPS35 TMPO PSPC1 RPIA YWHAZ ERP44 TXNRD1 KIF5B MTDH HSPA6 GSS MCM4 TOP2B PSMD5 SNRPD1 IARS1 RPS4X NPM3 CCT4 H2AX SARS1 AAMP MRPL53 STAU2 NUP50 DDX1 RAB1A RPL18 PNPT1 RPL3L FASN RANBP1 PRDX4 GGCT PSMD13 RPL30 RPS4Y1 NOP2 PYM1 GLUD2 RBBP5 GANAB CRKL ADRM1 EXOSC8 DNAJC7 NUP98 PSMD8 BCLAF1 APEH DPYSL2 PAM16 NDUFS1 CGGBP1 ITGA4 RAP1GDS1 VDAC2 EIF5 ALB HSD17B10 PSMB6 PFDN1 EMG1 HNRNPC CHCHD3 MYL4 RPS2 RPS21 SH3BGRL RPS10 VAT1 CNOT9 ANXA1 PIN4 NDUFA9 BZW1 PUF60 RO60 ZNF326 PCBP2 TKT ESD RPS18 CDC37 CAND1 TUBA1C RPL6 ARPC3 ATP6V1B2 SUPT16H RSL1D1 ST13 SMARCC2 C11orf98 BYSL NDUFV1 RCC2 GLYR1 PCNA PTGES3 GAPDH CS SKP1 RBM15 TUBA3C NLE1 SEPTIN6 MRPS26 H4C1 NME1 SNRPG NCOA5 TSLIG2 SF3B5 HMGN5 GARS1 DCTN2 LRPPRC RNH1 MRPL43 PRRC2C ABCE1 MBNL1 MYL6B DNAJA2 CTBP1 MRPL47 CKAP5 XRN2 CTPS1 TPP2 CHMP4B PSMD2 CMTR1 GATAD2A VPS26B SYNCRIP TUBB1 SET NARS1 TARDBP HSDL2 NIFK CUL3 MKI67 YBX1 TFAM DSC1 NONO WDR1 NAP1L1 MCM5 GSR LMNB1 MYH14 DDX46 RPL36 ZRANB2 RPL10 SPTAN1 AIP MCM3 PPP1CB NSUN2 TMEM33 HCLS1 PRPF4 SF3B1 CLTCL1 ERGIC1 PPAT RPS5 PWP1 CCT3 PHF6 PSMD12 PSMA2 DDB1 PSMB7 H2AZ2 EBNA1BP2 HDGFL2 TOMM34 RPL34 RPL7A RPLP2 NAPA TCF7 PPM1A EIF6 C8orf33 ALDH18A1 LDHA ANP32B ACSL4 HPRT1 KTN1 NDUFA7 HMGCS1 SART3 PABPC1 CPSF7 SEC23B ACADM NOP58 NOMO1 VPS4A SMARCA5 POTEE CIRBP TAF15 HNRNPA2B1 GSK3B NOP10 PSMA3 RACK1 SLBP IDH3A IDH3B CDC73 RPL8 ENSA GMPS DUT BCAT1 KPNB1 CCT6A RPL21 SAFB2 EVL PHB2 CCT8 RPL32 SLTM UHRF1 HELLS RAB8A NUCLEOLIN CHTOP EML4 ACIN1 CALR SETSIP CPNE3 POLR2B COXFA4 ACTN4 TTC1 DAZAP1 SUCLA2 VRK1 HNRNPDL MAPK1 ALYREF DNAJC2 RPL18A LRRFIP2 PLPBP ILF2 SLC25A4 GRAP2 MEAF6 RPL3 EIF2S1 CSDE1 GTF2B DNAJB1 ATP5ME SF3B4 PDIA4 HNRNPH2 HYOU1 HSPBP1 SF3B2 CDC42 RTRAF PPM1B NDUFS2 EIF4G1 GLUD1 PNN SSB NIPSNAP1 RPL37A TLN1 CCT7 MRPL58 ATP5F1C PPP2R2A EWSR1 DNAJC9 C1QBP EXOSC5 NRAS APMAP RPL13 EEF2 NDUFV3 MCM7 MYH9 NUMA1 PAICS RTCB RPS29 GNAI2 TBL1XR1 JPT2 NUP155 PSMC6 TALDO1 ZNF346 TUBB2A SAE1 CRBN TRMT112 UBA2 ABCF1 RPL12 ME2 RPS3A RPS25 RPL35 HARS2 TCEA1 PSMD1 PSMB9 TMOD3 WDR5 WIPF1 OLA1 FAM32A DDX39A GTF2F1 HP1BP3 PSMC1 NDUFAF3 EXOSC7 PABPN1 PAK2 ACAD9 NUDT5 ZNF207 MAP7D3 HSP90B1 DHCR24 WDR74 PDS5B NDUFS5 U2AF1 CAPZB NAA15 NACA VPS35 HNRNPM PPP2R1A DRG1 NOP56 NAT10 HNRNPA3 SNRPA1 PRPF6 IPO7 YWHAE PDCD2 CBFB ZFR LIG3 SNRNP70 MANF EEF1B2 FRG1 ADA ERI1 RBM8A ACTR3 LMNB2 MCRIP1 PPP5C PPM1G FEN1 HNRNPF HADH EIF4H FKBP4 ATP5PO PSMD10 EIF4G2 SEPTIN9 LARP1 ZC3H15 HSP90AA1 SART1 RPL26 PPP6C IGBP1 PSME2 MRPL16 TRA2A AP1B1 SMC3 RFC4 GSTO1 RPL11 HADHA ARF4 RPP30 HSPA14 NUDC RAD23B PPA1 CANX SRP9 GNB2 RPS15A NUSAP1 SFPQ MYB PGAM5 G6PD PRKDC SAP18 POLR2C COPS3 MAD2L1 COX6C GDI1 MAPRE1 SMARCB1 AASDHPPT CSTB APOL2 DNAJC8 SSRP1 HNRNPK PDS5A HSPA1L
